Gene lists read by software from the paper's tables and supplementary files (Rummagene). Names were converted to human gene symbols, whatever the organism studied; row order is not kept.

Genes (985): AARS1, ABCE1, ABCF2, ABHD12, ABRACL, ACAT1, ACLY, ACSF2, ACSF3, ACTR5, ADAR, ADAT1, ADI1, ADRM1, AFAP1, AGFG2, AGR2, AGR3, AHDC1, AHR, AIP, AKAP1, AKAP8, AKAP8L, AKAP9, AKR1A1, AKT1, ALDH18A1, ALDH5A1, ALDOA, ALG13, ALG3, ALKBH5, AMBRA1, AMMECR1, AMPD2, ANAPC16, ANAPC7, ANKHD1, ANKRD17, ANKRD50, ANKRD52, ANLN, AP1G1, APIP, APPBP2, APPL2, ARAP1, ARFGAP1, ARFGAP2, ARFGEF3, ARFRP1, ARHGAP12, ARHGEF1, ARID2, ARL2BP, ARL3, ARL6IP4, ARMCX3, ASMTL, ASPSCR1, ASRGL1, ATAD2, ATG2A, ATG3, ATOX1, ATP2A2, ATP5F1C, ATP5MF, ATP6V1C1, ATP6V1G1, ATP6V1H, ATPAF1, ATRX, AURKA, AVEN, BAG1, BAG3, BAG5, BAZ1A, BAZ1B, BAZ2A, BCAP29, BCAS1, BCAS2, BCKDHA, BCLAF1, BIRC2, BLOC1S3, BLOC1S5, BLVRA, BMS1, BOD1L1, BOLA1, BPNT1, BPTF, BRAF, BRIP1, BRIX1, BRPF1, BSCL2, BTBD10, BUB3, C12orf57, C17orf75, C18orf21, C1orf35, C2CD5, C2orf69, C6orf89, CACUL1, CALCOCO1, CALHM6, CAMK2G, CAMKK2, CAND1, CAP1, CAPZB, CARS1, CASP6, CBS, CBX3, CBX5, CCDC117, CCDC25, CCDC6, CCDC97, CCNE2, CCNH, CCNT1, CCNY, CCT2, CCT5, CD2AP, CDC16, CDC37L1, CDC5L, CDK4, CDK5RAP2, CDYL2, CEBPB, CELSR2, CENPB, CENPH, CERT1, CFAP418, CFL1, CGGBP1, CHAF1A, CHCHD3, CHD4, CHKB, CHRAC1, CHTF8, CHUK, CIAPIN1, CISD2, CKAP4, CLIC1, CLIC3, CLIC4, CLNS1A, CLTC, CLUH, CMAS, CMBL, CMTR1, CNBP, CNKSR1, CNN2, CNOT10, CNOT12, COASY, COG1, COG7, COG8, COIL, COMMD6, COMT, COQ8B, CORO1B, CORO1C, CORO7, CPNE1, CPNE3, CPSF1, CPSF3, CPSF6, CPT1A, CREB1, CRNKL1, CSRP1, CSTB, CSTF2, CSTF2T, CTPS1, CTTN, CTU2, CUL3, CXorf38, CYP51A1, DAB2IP, DARS1, DCAF1, DCAF15, DCK, DCTN1, DCUN1D1, DCXR, DDA1, DDB2, DDX17, DDX20, DDX23, DDX24, DDX3X, DDX6, DECR2, DENND4C, DENR, DEPTOR, DFFA, DFFB, DGUOK, DHRS13, DHX30, DHX36, DIAPH1, DIDO1, DLD, DLG5, DLGAP4, DNAAF2, DNAJB14, DNAJC12, DNAJC21, DNM1L, DNMT1, DNPEP, DNTTIP1, DOCK6, DOCK7, DOP1A, DPM3, DPYSL2, DSP, DSTN, DTNA, DTWD1, DUS2, DYNC1H1, DYNLT3, ECT2, EDC3, EDC4, EEF1G, EEF2, EEFSEC, EEIG1, EEIG2, EFNB1, EIF2D, EIF3G, EIF4EBP1, EIF4ENIF1, ELAVL1, ELOC, ELP4, EPC1, EPPK1, EPS15, ERMP1, ESRP1, ESRP2, ESRRA, ETF1, ETHE1, EVPL, EXD2, EXOSC10, EXOSC3, EXOSC5, EZH2, FABP5, FAM117B, FAM120A, FAM120B, FAM120C, FANCD2, FARSB, FASN, FDFT1, FEM1B, FHIP1A, FIG4, FIGNL1, FLAD1, FLII, FLNA, FLNB, FLYWCH2, FMR1, FN3KRP, FNBP4, FNIP1, FOXA1, FOXP1, FUBP3, G6PD, GABPA, GAK, GAPDH, GART, GATA3, GBF1, GCFC2, GCLC, GDPD3, GEMIN5, GET4, GFPT1, GLCCI1, GLO1, GLRX2, GMDS, GMEB2, GMPPA, GMPS, GNA13, GNB2, GOLGA2, GOLGA3, GON4L, GPD2, GPHN, GRB2, GREB1, GRHL2, GRPEL1, GSPT1, GSTK1, GSTM3, GSTO1, GSTZ1, GTF2I, GTF3C1, GTF3C2, GTF3C3, GYS1, HADHA, HAUS5, HAUS7, HDAC1, HDGF, HDGFL2, HDLBP, HEATR6, HECTD1, HERC5, HGH1, HK1, HLTF, HMCES, HMGCL, HMOX2, HNRNPF, HNRNPH1, HNRNPH2, HNRNPM, HNRNPR, HNRNPU, HNRNPUL2, HOOK1, HOOK2, HPRT1, HSF1, HSPA2, HSPBP1, HSPD1, HSPH1, HTATSF1, HTT, HUS1, HUWE1, IDH3G, IKBKG, IMPACT, INF2, INPP4B, INPPL1, INTS1, INTS10, INTS9, IP6K1, IREB2, IRF2BPL, IRGQ, IRS1, ISG20L2, ITPKC, ITPRID2, JAK2, JARID2, JUP, KAT6B, KBTBD2, KDM2A, KDM3A, KDM3B, KDM5A, KDM5B, KDM6A, KEAP1, KIF13B, KIF1C, KIF21A, KIFC1, KIN, KLC1, KLC2, KLHDC4, KTN1, LAGE3, LARS1, LAS1L, LGALS1, LIG1, LIN54, LLPH, LMF2, LMNA, LRBA, LRPPRC, LRRC41, LRRC47, LRRFIP1, LUC7L2, LYPLA2, MACF1, MACIR, MAP2K3, MAP4K3, MAPK9, MAPKAPK3, MBD4, MCCC2, MCM3, MCM3AP, MCMBP, MDC1, MED19, MED29, MEPCE, METAP1, METTL25, MGA, MGMT, MGST1, MICAL1, MID1IP1, MIOS, MISP, MKI67, MKLN1, MLPH, MLYCD, MMS19, MOB4, MPG, MRGBP, MRM3, MROH1, MRPL39, MRPL44, MRPS16, MRPS18A, MSH2, MSH6, MSRB2, MTA2, MTCH2, MTFR1, MTHFD1L, MTMR12, MTO1, MTPN, MVB12A, MYBBP1A, MYH14, MYH9, MYL6, MYO5C, MYOF, MYSM1, NAA10, NAA15, NAA25, NADK, NADSYN1, NAIF1, NARF, NASP, NCAPD2, NCK2, NCOR2, NDC1, NDRG2, NDUFA10, NDUFA2, NDUFA5, NDUFAF4, NEDD1, NEK7, NF1, NFKB1, NFKB2, NHERF1, NHP2, NIBAN2, NME3, NMNAT1, NOC2L, NONO, NOP16, NOP56, NOP58, NOSIP, NPEPPS, NR2C2, NR2C2AP, NR2F2, NR2F6, NT5DC1, NTAN1, NTMT1, NTPCR, NUB1, NUBP1, NUBP2, NUCLEOLIN, NUDCD1, NUDT16L1, NUDT8, NUMA1, NUP153, NUP188, NUP214, NUP50, NUP62, OCRL, OGA, OGFR, OPA1, OSBPL10, OSBPL11, OSBPL2, OTUB1, OTULIN, PABPC1, PACS1, PALM3, PANK4, PAPSS1, PARD6B, PARK7, PARP9, PAXX, PBK, PCBP1, PCF11, PCLAF, PCMT1, PCYT1A, PCYT2, PDCD6IP, PDE4DIP, PDS5A, PDXK, PELP1, PES1, PEX11B, PFAS, PFKFB3, PFKL, PGLS, PGM2L1, PGM3, PGP, PGPEP1, PGR, PGRMC1, PGRMC2, PHC3, PHF12, PHF5A, PHGDH, PI4KA, PIK3C2A, PIMREG, PIN1, PISD, PKN2, PKP4, PLIN3, PLOD3, PML, PMPCA, PMS2, PNN, PNPO, POLA1, POLA2, POLDIP2, POLE, POLE4, POLR3E, POP1, PPA2, PPCDC, PPIA, PPIG, PPM1B, PPM1G, PPME1, PPP1R3D, PPP2R1A, PPP2R5D, PPP4R1, PPP5C, PPP6R3, PRDX1, PRDX6, PREB, PREP, PREX1, PRKAB2, PRKDC, PRMT1, PRORP, PROSER1, PROSER2, PRPF38B, PRPF8, PRPSAP2, PRR14L, PSMB7, PSMD10, PSMD14, PSMD2, PSMD7, PSMD9, PSME1, PSME2, PSME3, PSME3IP1, PSMG1, PTCD1, PTGES3, PTPA, PTPN1, PTPN11, PTPN2, PTRH1, PUM1, PURA, PURB, PUS1, PUS7, RAB13, RAB27B, RAB5C, RABGAP1, RAC1, RAD9A, RAE1, RAF1, RALGAPA2, RANBP10, RANBP9, RAPGEF1, RB1, RBBP7, RBFA, RBL2, RBM12B, RBM17, RBMXL1, RECQL, RECQL4, REEP5, RETSAT, RFC3, RILPL1, RING1, RIOX2, RIPK2, RMDN3, RNF213, RNF40, RNF7, RNGTT, RPA2, RPL18, RPL18A, RPL24, RPL30, RPL34, RPL4, RPN1, RPRD1B, RPRD2, RPS25, RPS3, RPS3A, RPS5, RPS6KA5, RRAGC, RRBP1, RREB1, RRM1, RRP1, RRP1B, RRP8, RSBN1, RSRC2, RTF2, RTN4, RUFY1, RXFP1, S100A10, S100A11, S100A14, S100A16, SAAL1, SAFB2, SAMD1, SAP30, SAP30BP, SARAF, SBNO1, SCAF1, SCAF11, SCAF8, SCLY, SCRN1, SCRN3, SDE2, SEC13, SEC16A, SEC61B, SELENBP1, SETDB1, SETX, SF3A3, SF3B5, SFN, SHTN1, SKP1, SLC12A9, SLC37A1, SLC4A1AP, SLC7A1, SLC7A2, SLK, SMAD2, SMARCA5, SMC2, SMG9, SMN1, SMNDC1, SNAPC3, SNTB2, SNU13, SNX1, SNX14, SNX24, SNX27, SNX6, SON, SORD, SOS1, SOWAHC, SPATA2, SPATS2, SPC25, SPCS2, SPOUT1, SPTBN2, SPTLC1, SPTLC2, SPTSSB, SQOR, SQSTM1, SRBD1, SREK1, SRP68, SRP9, SRPRB, SRRM2, SRSF9, SSB, SSBP3, SSBP4, STARD7, STAT1, STAT5B, STAU2, STIM2, STIP1, STK10, STK38, STRIP1, STRN, STRN4, STUB1, STX16, STXBP4, SUGP2, SUGT1, SUPT5H, SVIL, SYMPK, SYNE2, TACC1, TACC3, TAF12, TAF6, TAF6L, TAF7, TAGLN2, TANC1, TAOK2, TASOR, TBC1D1, TBC1D13, TBC1D15, TBC1D2, TBC1D24, TBC1D2B, TBC1D4, TBC1D9, TBC1D9B, TBCC, TBCE, TBX2, TCEAL3, TCEAL4, TCF15, TCP1, TCP11L1, TDG, TDP1, TDP2, TDRD3, TDRD7, TDRKH, TEPSIN, TEX264, TFAM, TGS1, THEM6, THNSL1, THOC6, THUMPD1, THUMPD3, TIGAR, TIPRL, TJP2, TK1, TLE5, TLN1, TMA16, TMED8, TMEM131, TMEM209, TMLHE, TNPO3, TOE1, TOP1, TRAFD1, TRAPPC6B, TRIAP1, TRIM33, TRIM37, TRIO, TRIP6, TRMT10A, TRMT2A, TRNT1, TRRAP, TSEN15, TSN, TSPYL5, TSR2, TUBA1C, TUFM, TUFT1, TUT7, TXLNG, TXN, TXNDC12, TXNDC17, TXNDC5, TXNL1, TXNRD3, U2AF2, UBA6, UBE2O, UBE3A, UBFD1, UBR4, UBR5, UBR7, UBTF, UBXN4, UBXN7, UCK2, UCKL1, UGP2, UIMC1, UNC45A, UNC5B, UNC93B1, URI1, USP10, USP15, USP30, USP36, USP7, USP8, UTP20, VAPA, VAPB, VBP1, VDAC2, VDAC3, VEZF1, VMA12, VMP1, VPS13D, VPS26B, VPS26C, VPS37A, VPS4A, VPS54, WAC, WAPL, WASF2, WASHC5, WASL, WDFY1, WDFY3, WDR37, WDR4, WDR46, WIZ, WTAP, XPO1, XPO6, XRCC3, XRN1, XYLB, YES1, YTHDC1, YWHAG, YWHAH, YWHAQ, ZBTB1, ZBTB11, ZC3HC1, ZCCHC8, ZDHHC18, ZFPL1, ZMYM2, ZNF185, ZNF217, ZNF280C, ZNF48, ZNF618, ZNF668, ZNF7, ZNFX1, ZNHIT2, ZSCAN31, ZZEF1
Column: 41467_2023_39268_MOESM8_ESM.xlsx-IAA_mod_C-Gene_Names
Caption: We also performed in-cell cysteine profiling experiments by treating live HepG2 cells with NAIA-**5**  Supplementary Data 5

Genes (2458): AAAS, AARS1, ABCE1, ABCF2, ABCF3, ABR, ABRAXAS1, ACAA1, ACAD9, ACADSB, ACAT1, ACBD6, ACIN1, ACLY, ACOT7, ACOX1, ACP1, ACSF2, ACSF3, ACSS3, ACTMAP, ACTN1, ACTN4, ACTR10, ACTR3, ADAMTS8, ADAR, ADAT1, ADCY9, ADD1, ADD3, ADGRG5, ADK, ADPGK, ADRM1, ADSL, ADSS1, ADSS2, AFDN, AFG2A, AFTPH, AGAP1, AGAP3, AGK, AGR2, AGR3, AHCTF1, AHCY, AHDC1, AHR, AIMP2, AIP, AJUBA, AK1, AK2, AKAP1, AKAP10, AKAP11, AKAP13, AKAP17A, AKAP8, AKAP9, AKIRIN2, AKR1A1, AKT1, AKT1S1, ALDH16A1, ALDH18A1, ALDOA, ALG13, ALKBH4, ALKBH5, AMPD2, ANAPC4, ANAPC5, ANAPC7, ANK3, ANKFY1, ANKHD1, ANKLE2, ANKMY2, ANKRD11, ANKRD13A, ANKRD17, ANKRD39, ANKRD50, ANKRD52, ANKRD54, ANLN, ANP32B, ANXA11, ANXA7, ANXA9, AP1AR, AP1G1, AP1G2, AP3D1, AP4B1, AP4M1, AP5Z1, APC, APIP, APPL1, ARAF, ARF4, ARF5, ARFGAP1, ARFGAP2, ARFGAP3, ARFGEF3, ARFRP1, ARHGAP17, ARHGAP35, ARHGAP39, ARHGEF1, ARHGEF12, ARHGEF17, ARHGEF2, ARHGEF28, ARHGEF35, ARHGEF39, ARHGEF7, ARID1A, ARID2, ARID4B, ARIH1, ARIH2, ARL3, ARL6IP4, ARMC5, ARMC8, ARMC9, ARMCX1, ARMCX3, ARNT, ARPC1A, ASAP3, ASB13, ASCC3, ASMTL, ASNS, ASPSCR1, ASRGL1, ASXL2, ATAD1, ATAD2, ATF7IP, ATG13, ATG2A, ATG3, ATG7, ATG9A, ATOX1, ATP13A1, ATP2A2, ATP5F1C, ATP5MF, ATP6V1A, ATP6V1C1, ATP6V1G1, ATP6V1H, ATPAF1, ATPSCKMT, ATR, ATRIP, ATRX, ATXN10, ATXN2, ATXN2L, ATXN3, ATXN7, ATXN7L3B, AURKA, AVEN, BABAM1, BABAM2, BACC1, BACH1, BAG1, BAG3, BAG5, BANP, BAZ1A, BAZ1B, BAZ2B, BBX, BCAR3, BCAS1, BCAS2, BCAS3, BCL6, BCL9L, BCLAF1, BDH1, BID, BIRC6, BLM, BLOC1S2, BLOC1S5, BLTP2, BLTP3B, BLVRA, BMPR2, BMS1, BOD1L1, BOLA1, BOLA2, BOP1, BORCS6, BORCS7, BPNT1, BPTF, BRAF, BRAP, BRAT1, BRCA1, BRCA2, BRCC3, BRD1, BRD7, BRD8, BRIP1, BRMS1L, BRWD1, BTAF1, BTBD10, BUB1, BUB3, BZW2, C10orf88, C11orf68, C12orf57, C15orf40, C17orf100, C18orf21, C18orf32, C1orf174, C1orf35, C2CD2, C2CD5, C2orf42, C2orf69, C5orf22, C5orf24, C6orf132, C8orf33, C8orf82, C8orf88, C9orf152, C9orf72, CABLES1, CACUL1, CAD, CALCR, CAMK2D, CAMK2G, CAMKK2, CAMSAP1, CAND1, CAP1, CAPN1, CAPN15, CAPZA1, CAPZA2, CAPZB, CARD19, CARHSP1, CARM1, CARMIL1, CASK, CASKIN2, CASP2, CASP3, CASP6, CASP7, CASP8, CAST, CAT, CBARP, CBL, CBS, CBX3, CBX5, CCDC117, CCDC120, CCDC186, CCDC50, CCDC71L, CCDC86, CCDC88C, CCDC93, CCDC97, CCNB2, CCND1, CCNY, CCP110, CCS, CCT2, CCT3, CCT4, CCT5, CCT7, CCT8, CD2AP, CDC16, CDC23, CDC25C, CDC34, CDC37, CDC37L1, CDC40, CDC42, CDC42BPB, CDCA2, CDK10, CDK14, CDK18, CDK2, CDK4, CDK5RAP1, CDK5RAP2, CDK9, CDKAL1, CDKN1B, CEBPB, CELF1, CELSR2, CEP131, CEP170, CEP170B, CEP44, CEP55, CEP97, CERS5, CERT1, CFAP418, CFL1, CHAF1A, CHCHD3, CHD1L, CHD3, CHD4, CHD6, CHD8, CHEK2, CHERP, CHKB, CHLSN, CHMP3, CHMP5, CHORDC1, CHTF18, CHTF8, CHUK, CIAO1, CIAO2B, CIAPIN1, CIP2A, CISD1, CISD2, CKAP2L, CKAP4, CKAP5, CKMT1A, CLASP1, CLASP2, CLCN3, CLIC1, CLIC3, CLINT1, CLMN, CLNS1A, CLP1, CLTB, CLTC, CLUH, CMAS, CMBL, CMIP, CMPK1, CMTR1, CNBP, CNN2, CNN3, CNOT1, CNOT10, CNOT12, CNOT2, CNOT4, CNOT6, CNOT9, CNP, COBL, COG1, COG4, COG7, COIL, COMT, COP1, COPA, COPB1, COPE, COPG1, COPS3, COPS5, COPS7B, COQ3, COQ8A, COQ8B, CORO1C, CORO7, COX11, COX6B1, COXFA4, CPNE1, CPNE3, CPOX, CPSF1, CPSF2, CPSF4, CPSF6, CPSF7, CPT1A, CPT2, CPTP, CRABP2, CRACD, CRBN, CREB1, CREB3L4, CRIP2, CRKL, CRLF3, CRNKL1, CRYL1, CSDE1, CSE1L, CSK, CSNK2A2, CSRP1, CSTB, CSTF2, CSTF2T, CTCF, CTNNA1, CTNNB1, CTNND2, CTPS1, CTSD, CTTN, CTTNBP2NL, CTU2, CUEDC1, CUL2, CUL3, CUL7, CWF19L1, CXorf38, CZIB, DAB2IP, DAP3, DARS1, DARS2, DAXX, DAZAP1, DAZAP2, DBNL, DCAF1, DCAF5, DCBLD1, DCBLD2, DCK, DCLRE1B, DCTN4, DCTN6, DCUN1D1, DCUN1D4, DDA1, DDB2, DDI2, DDX17, DDX20, DDX24, DDX3X, DDX41, DDX43, DDX5, DDX55, DDX59, DDX6, DECR2, DENND4A, DENND4C, DENR, DEPDC5, DEPTOR, DERA, DFFA, DGCR8, DHRS13, DHRS7, DHX30, DHX32, DHX36, DHX37, DHX40, DHX8, DHX9, DIAPH1, DIAPH2, DICER1, DIDO1, DIP2A, DIS3, DKC1, DLD, DLG1, DLG5, DLGAP4, DLGAP5, DMXL1, DNAAF2, DNAAF5, DNAH9, DNAJA1, DNAJB14, DNAJB6, DNAJC12, DNAJC17, DNAJC7, DNASE2, DNM1L, DNM2, DNMBP, DNMT1, DNMT3A, DNPEP, DNTTIP1, DOCK7, DOHH, DOK1, DPCD, DPM3, DPYSL2, DQX1, DSP, DST, DSTN, DTL, DTNBP1, DTWD1, DTWD2, DTX3L, DTYMK, DUS1L, DUS2, DUS3L, DUSP23, DYNC1H1, DYNLT3, DYRK1A, EAF1, ECD, ECPAS, ECT2, EDC3, EDC4, EEF1G, EEF2, EEFSEC, EEIG2, EFHD1, EFNB2, EFR3A, EGLN1, EHD4, EHMT1, EIF1AD, EIF2AK1, EIF2D, EIF2S2, EIF3B, EIF3D, EIF3G, EIF3J, EIF3K, EIF3M, EIF4A1, EIF4B, EIF4E, EIF4E3, EIF4EBP1, EIF4EBP2, EIF4G1, EIF5, EIF5B, ELAC2, ELAVL1, ELF2, ELOB, ELOC, ELP2, ELP4, EMC4, EML3, EMSY, ENOSF1, ENTREP1, ENY2, EPB41L2, EPB41L4B, EPB41L5, EPC1, EPM2AIP1, EPPK1, EPRS1, EPS15, EPS8L2, ERAL1, ERBB3, ERBIN, ERCC1, ERCC3, ERCC6L, ERF, ERI3, ERLIN2, ERP44, ESCO2, ESD, ESPL1, ESPN, ESRP1, ESRP2, ESS2, ESYT1, ESYT2, ETF1, ETFA, ETFDH, ETHE1, ETV6, EVPL, EXD2, EXOC1, EXOC2, EXOC4, EXOC5, EXOC6, EXOC7, EXOC8, EXOSC10, EXOSC3, F8A1, FABP5, FADS3, FAHD1, FAM111B, FAM117A, FAM120A, FAM120B, FAM120C, FAM177A1, FAM193B, FAM241A, FAM53B, FAM76B, FAM8A1, FANCD2, FANCI, FARSA, FARSB, FASN, FASTKD2, FASTKD4, FASTKD5, FBL, FBXL18, FBXL8, FBXO22, FBXO30, FBXO38, FBXO45, FBXO5, FBXO7, FDFT1, FDXR, FECH, FGD3, FGFR1OP2, FHIP2A, FHIP2B, FHOD1, FIGNL1, FKBP2, FKBP4, FKBP8, FLAD1, FLCN, FLII, FLNA, FLNB, FLOT1, FLYWCH2, FN3KRP, FNBP1, FNBP4, FOCAD, FOXA1, FOXJ2, FOXK1, FOXN2, FOXP1, FOXP4, FPGS, FRA10AC1, FRG1, FTO, FTSJ1, FTSJ3, FUBP1, FUBP3, FXR1, FXR2, FYCO1, FZD6, G6PD, GAB1, GAB2, GABPA, GADD45GIP1, GAK, GALK1, GAN, GAPDH, GAPVD1, GAREM1, GART, GAS2L1, GATA3, GATB, GATD1, GBF1, GCDH, GCLC, GCN1, GDI2, GDPD3, GEMIN2, GEMIN5, GEMIN7, GEMIN8, GET4, GFM2, GFPT1, GFRA1, GGA2, GGCT, GINS1, GIT1, GLCCI1, GLE1, GLMN, GLRX, GLRX3, GLRX5, GLYR1, GMEB2, GMIP, GMPPA, GMPPB, GMPR2, GMPS, GNA13, GNAI3, GNB1, GNB1L, GNB2, GNG10, GNL1, GNL3, GNL3L, GNPAT, GNPNAT1, GOLGA2, GOLGA3, GOLGA4, GOLGB1, GOLPH3, GON4L, GORAB, GOSR1, GOSR2, GOT1, GPATCH2, GPATCH4, GPATCH8, GPD1L, GPD2, GPHN, GPRC5A, GPRIN1, GPSM2, GPX4, GRB2, GREB1, GRHL2, GRIPAP1, GRK6, GRPEL1, GRPEL2, GRSF1, GSE1, GSK3B, GSKIP, GSPT1, GSTK1, GSTM3, GSTO1, GSTZ1, GTF2H1, GTF2I, GTF3C1, GTF3C2, GTF3C3, GTF3C4, GTPBP4, GTSE1, GUSB, GYS1, HACL2, HADHA, HADHB, HAUS3, HAUS6, HAUS7, HCCS, HCFC1, HDAC1, HDAC2, HDGF, HDGFL2, HDHD3, HDLBP, HEATR6, HECTD1, HELZ, HELZ2, HENMT1, HERC1, HERC2, HERPUD1, HEXIM2, HEY2, HGH1, HIBCH, HIP1, HIRA, HJURP, HK1, HK2, HLTF, HMCES, HMGB1, HMGB2, HMGB3, HMGCL, HMGCS1, HMMR, HMOX2, HNRNPA0, HNRNPA2B1, HNRNPA3, HNRNPDL, HNRNPF, HNRNPH1, HNRNPH2, HNRNPK, HNRNPL, HNRNPLL, HNRNPM, HNRNPR, HNRNPU, HNRNPUL2, HOMER1, HOOK1, HOOK2, HOXB7, HPCAL1, HPF1, HPRT1, HPS3, HROB, HSD17B10, HSD17B8, HSDL1, HSDL2, HSF1, HSH2D, HSPB8, HSPBP1, HSPD1, HSPG2, HSPH1, HTATSF1, HTT, HUS1, HUWE1, HYCC1, IARS1, IARS2, IBA57, ICA1, ICE1, ICE2, ID1, IDH1, IDH2, IDH3A, IDH3G, IDNK, IFNGR1, IFT22, IGF1R, IGFBP4, IKBKG, ILK, ILKAP, IMPACT, IMPDH2, INF2, ING3, INO80E, INPP4B, INPPL1, INTS10, INTS13, INTS14, INTS3, IPO4, IPO5, IPO7, IQGAP1, IQSEC1, IREB2, IRF2BP1, IRF2BPL, IRF5, IRF9, IRGQ, IRS1, IRS2, ISCU, ISG15, ISG20L2, ISOC2, IST1, ITGAV, ITPA, ITPK1, ITPKB, ITPR3, ITPRID2, IVD, IVNS1ABP, JAK1, JAK2, JARID2, JUP, KANSL2, KAT2A, KAT5, KAT6A, KATNB1, KCNC4, KCTD3, KCTD5, KDM1A, KDM2A, KDM3A, KDM3B, KDM4A, KDM4B, KDM4C, KDM5A, KDM5B, KDM6A, KDM8, KEAP1, KHNYN, KIAA1210, KIAA1217, KIAA1671, KIF16B, KIF18B, KIF1B, KIF20A, KIF21A, KIF2C, KIF4A, KIF4B, KIF5B, KIFBP, KIFC1, KIN, KLC1, KLC2, KLC4, KLF16, KLHL22, KLHL36, KLRG2, KMT2C, KMT5B, KMT5C, KNDC1, KNL1, KNOP1, KNSTRN, KNTC1, KPNB1, KRCC1, KRI1, KTN1, KYNU, L2HGDH, L3MBTL3, LAD1, LAGE3, LAMTOR2, LANCL2, LAP3, LARP1, LARP1B, LARP4, LARP4B, LARS1, LAS1L, LASP1, LCORL, LEMD3, LETM1, LGALS1, LIG1, LIG3, LIMA1, LIMD1, LIN54, LIN7C, LINS1, LLGL1, LLGL2, LMF2, LOXL2, LPCAT1, LPCAT2, LPP, LRBA, LRCH1, LRPPRC, LRRC40, LRRC41, LRRC47, LRRC57, LRRC59, LRRC8D, LRRFIP1, LRSAM1, LSG1, LSM14A, LSS, LTN1, LUC7L2, LURAP1L, LUZP1, LYPLA2, LYSMD2, LYSMD3, MACF1, MACIR, MACROD1, MACROH2A1, MADD, MAF1, MAGI1, MALT1, MAML1, MAP2K3, MAP2K4, MAP2K6, MAP3K11, MAP3K6, MAP4, MAP4K3, MAP4K5, MAP7, MAP7D1, MAPDA, MAPK1, MAPK9, MAPKAP1, MAPKAPK3, MAPRE3, MAPT, MARF1, MAST4, MASTL, MATR3, MAVS, MB21D2, MBD2, MBD3, MBD4, MCAT, MCCC1, MCCC2, MCM3, MCM5, MCM6, MCMBP, MCRS1, MCTS1, MDH2, MDM2, MECP2, MED1, MED12, MED13, MED15, MED17, MED19, MED20, MED23, MED26, MED29, MED30, MED31, MED4, MED7, MED9, MELK, MEPCE, METAP1, METAP2, METTL13, METTL16, METTL18, METTL26, MFN1, MGA, MGME1, MGMT, MGST1, MIA2, MICALL1, MICALL2, MID1IP1, MIDEAS, MIF, MIF4GD, MIGA1, MIMS2, MINDY1, MIS12, MIS18A, MIS18BP1, MKI67, MKLN1, MKRN1, MLH3, MLLT1, MLLT3, MLPH, MLST8, MLXIP, MMACHC, MMADHC, MMS19, MNX1, MOB2, MOB4, MOCS3, MORC3, MORF4L2, MOV10, MPDZ, MPG, MPI, MPST, MRFAP1, MRGBP, MRM3, MRNIP, MROH1, MROH5, MRPL3, MRPL33, MRPL37, MRPL44, MRPL50, MRPS12, MRPS16, MRPS27, MRPS6, MRPS7, MSANTD2, MSH2, MSH3, MSH6, MSL1, MSRB2, MTA1, MTA2, MTCH1, MTCH2, MTCL2, MTERF4, MTFR1, MTFR1L, MTHFD1, MTHFD1L, MTHFD2, MTIF2, MTMR1, MTMR12, MTMR14, MTMR2, MTMR6, MTNAP1, MTPN, MUS81, MVB12A, MVD, MYBBP1A, MYCBP2, MYD88, MYH14, MYH9, MYL6, MYO19, MYO1B, MYO1C, MYO1D, MYO5B, N4BP2L2, NAA10, NAA15, NAA25, NAA30, NAA40, NAB2, NACC1, NADK, NADSYN1, NAPA, NAPRT, NARF, NARS2, NASP, NATD1, NBEAL1, NBEAL2, NBN, NBR1, NCALD, NCAPD2, NCAPD3, NCAPG, NCAPH, NCBP1, NCBP2AS2, NCDN, NCOA3, NCOR1, NCOR2, NDC1, NDRG2, NDUFA10, NDUFA2, NDUFA5, NDUFAB1, NDUFAF4, NDUFB9, NDUFS1, NDUFS6, NEDD1, NEDD9, NEK7, NEK9, NELFA, NELFB, NELFCD, NEMP1, NF1, NFATC2, NFKB1, NFKB2, NFKBIB, NFKBIE, NFKBIL1, NHERF1, NHLRC2, NHP2, NHSL1, NHSL3, NIBAN2, NIFK, NIPSNAP1, NISCH, NKRF, NLRP3, NMD3, NMNAT1, NMRK1, NMT2, NNT, NOC2L, NOCT, NOL3, NOL7, NOL8, NOL9, NONO, NOP2, NOP58, NOP9, NOS1AP, NOSIP, NOTCH2, NOTCH3, NPEPL1, NPM3, NR2C1, NR2C2AP, NR3C2, NRDE2, NSA2, NSD1, NSD2, NSDHL, NSL1, NSRP1, NSUN2, NSUN5, NT5C2, NT5C3A, NT5DC1, NTHL1, NTPCR, NUB1, NUBP1, NUBP2, NUCLEOLIN, NUDCD1, NUDT16L1, NUDT4, NUDT8, NUDT9, NUF2, NUMA1, NUP107, NUP153, NUP160, NUP188, NUP205, NUP214, NUP35, NUP50, NUP88, NUP98, NUSAP1, OARD1, OAS2, OAS3, OCIAD1, OCIAD2, OCRL, ODR4, OGA, OGDH, OGFOD2, OGFR, OGT, OPA1, ORC4, ORC5, OSBPL10, OSBPL11, OTUD5, OTUD6B, OTULIN, OVCA2, OXR1, PABIR1, PABIR2, PABPC4, PABPC4L, PACS2, PACSIN3, PAIP1, PAK4, PALM3, PAN2, PANK4, PAPOLA, PAPSS1, PARD6B, PARG, PARK7, PARN, PARP14, PARP4, PASK, PAXX, PBK, PBRM1, PCBD2, PCBP1, PCBP2, PCBP3, PCF11, PCID2, PCIF1, PCK2, PCLAF, PCM1, PCMT1, PCMTD2, PCNA, PCSK2, PCYT1A, PDCD4, PDCD6IP, PDCL, PDE12, PDE4DIP, PDE6B, PDE8A, PDF, PDHA1, PDLIM1, PDS5A, PDS5B, PDXDC1, PEA15, PEAK1, PECR, PELO, PELP1, PEPD, PER2, PEX19, PEX3, PEX7, PFDN5, PFKL, PFKM, PFKP, PFN1, PGK1, PGLS, PGP, PGPEP1, PGR, PGRMC1, PGRMC2, PHACTR2, PHACTR4, PHAF1, PHAX, PHC3, PHETA1, PHF12, PHF20L1, PHF3, PHGDH, PHLDA3, PHLDB1, PI4K2B, PI4KA, PI4KB, PIAS4, PICK1, PIK3C2A, PIK3CB, PIMREG, PINX1, PIP4K2B, PIP5K1A, PISD, PITHD1, PITPNM1, PITRM1, PKM, PKN1, PKNOX1, PKP3, PLAA, PLAAT3, PLCB4, PLCH1, PLEC, PLEKHA3, PLEKHA5, PLEKHA6, PLEKHA7, PLEKHF2, PLEKHG3, PLEKHH2, PLIN3, PLK1, PLPBP, PLPP6, PMF1, PML, PMPCA, PMPCB, PMVK, PNN, PNO1, PNPLA2, PNPO, POC1A, POF1B, POGK, POGZ, POLA1, POLD2, POLD3, POLG, POLI, POLR1A, POLR1E, POLR1G, POLR2B, POLR2J, POLR2M, POLR3C, POLR3E, POP1, POP7, POT1, PPA1, PPA2, PPAT, PPCDC, PPDPF, PPIA, PPIG, PPIL3, PPIL4, PPIP5K2, PPL, PPM1A, PPM1E, PPM1G, PPM1H, PPME1, PPOX, PPP1R10, PPP1R35, PPP1R3D, PPP1R8, PPP2R1A, PPP2R2A, PPP2R2D, PPP2R3A, PPP2R5D, PPP2R5E, PPP3CB, PPP4R2, PPP5C, PPP6C, PPP6R1, PPP6R2, PPP6R3, PRAG1, PRC1, PRDM2, PRDX1, PRDX2, PRDX3, PRDX4, PRDX5, PRDX6, PREB, PREP, PREX1, PRKAA1, PRKAB1, PRKAR1A, PRKCD, PRKCI, PRKD3, PRKDC, PRKRA, PRLR, PRMT1, PRMT3, PRMT6, PRMT7, PRMT9, PROSER2, PRPF19, PRPF31, PRPF38B, PRPF40A, PRPSAP1, PRPSAP2, PRR11, PRR12, PRR14L, PRRC2B, PRRC2C, PRUNE1, PRXL2B, PSMA6, PSMA7, PSMB2, PSMB7, PSMC2, PSMC4, PSMC6, PSMD1, PSMD10, PSMD12, PSMD13, PSMD14, PSMD4, PSMD5, PSMD6, PSMD9, PSME1, PSME2, PSME3, PSME3IP1, PSMG1, PSMG4, PSRC1, PTBP1, PTBP3, PTCD1, PTGES3, PTPA, PTPN1, PTPN11, PTPN2, PTPN23, PTPN6, PTPN9, PTPRK, PTPRR, PTRH2, PUM1, PUM3, PURA, PURB, PUS1, PUS7, PWWP2B, PYCR3, PYGB, QKI, QNG1, QRSL1, R3HCC1L, R3HDM1, R3HDM4, RAB11FIP1, RAB13, RAB14, RAB17, RAB18, RAB1A, RAB21, RAB2B, RAB36, RAB3GAP1, RAB3GAP2, RABEP2, RABEPK, RABGAP1, RABGEF1, RABGGTA, RABGGTB, RAC1, RACK1, RAD21, RAD51AP1, RAD51C, RAD54B, RAF1, RAI1, RALBP1, RALGAPA1, RAN, RANBP1, RANBP10, RANBP2, RANBP6, RANBP9, RAP1A, RAP1GDS1, RAPGEF1, RAPGEF6, RAPH1, RARA, RARS1, RARS2, RASA1, RBBP7, RBBP9, RBFA, RBL2, RBM12B, RBM14, RBM17, RBM26, RBM27, RBM33, RBM38, RBM4, RBM5, RBPJ, RCC2, RCL1, RDH11, RECQL, RECQL4, RECQL5, REEP5, REL, RELA, RELCH, REPS2, RETSAT, REV3L, RFC2, RFC3, RFC5, RFTN1, RFX5, RGS3, RHBDD3, RHBDF1, RHOB, RHOT1, RHOT2, RHPN2, RIF1, RILPL1, RIMOC1, RIOK3, RIOX2, RIPK1, RIPK2, RIPOR1, RLF, RLIG1, RMC1, RMDN3, RMI1, RNASEH2B, RNASEH2C, RNF113A, RNF114, RNF123, RNF146, RNF169, RNF181, RNF20, RNF213, RNF214, RNF31, RNF40, RNF7, RNFT1, RNGTT, RNH1, RNMT, RNPC3, RNPEP, RNPEPL1, RO60, ROCK1, ROCK2, RPA1, RPA2, RPAP3, RPE, RPF2, RPL14, RPL18, RPL18A, RPL23, RPL24, RPL27A, RPL28, RPL30, RPL32, RPL4, RPLP1, RPN1, RPP30, RPRD1A, RPRD1B, RPRD2, RPS11, RPS12, RPS17, RPS2, RPS21, RPS25, RPS27A, RPS28, RPS3, RPS3A, RPS5, RPS6KA1, RPS6KA5, RPS6KB1, RPS8, RPUSD2, RPUSD3, RRAGC, RRBP1, RREB1, RRM1, RRM2, RRP1, RRP12, RRP1B, RRP8, RRS1, RSBN1, RSF1, RSL1D1, RTF2, RTN4, RTRAF, RUFY1, RUSC1, RXFP1, S100A10, S100A11, S100A14, S100A16, SAAL1, SACK1B, SACK1G, SACK1H, SAE1, SAFB, SAFB2, SAMD1, SAMD12, SAMHD1, SAP18, SAP30, SAP30BP, SAPCD2, SARAF, SARNP, SART1, SART3, SASH1, SBDS, SC5D, SCAF1, SCAF11, SCAF8, SCD5, SCML2, SCRN1, SCYL1, SDAD1, SDE2, SDHA, SDHC, SDK1, SEC13, SEC16A, SEC22A, SEC23B, SEC23IP, SEC24A, SEC24C, SEC61G, SECISBP2, SECISBP2L, SELENBP1, SELENOS, SEMA4B, SEMA4C, SENP5, SEPHS1, SERBP1, SERGEF, SERPINH1, SESN2, SETDB1, SETX, SF1, SF3A3, SF3B3, SF3B6, SFN, SGF29, SGO1, SGSM3, SGTA, SH2D3A, SH3BP1, SH3GL1, SH3PXD2B, SH3RF1, SHB, SHC1, SHMT1, SHMT2, SHROOM1, SHROOM2, SHROOM3, SIAH2, SIGIRR, SIN3A, SIPA1L1, SIRT1, SIRT6, SIRT7, SIVA1, SKA1, SKA3, SKIC3, SKP1, SLBP, SLC19A1, SLC25A1, SLC25A10, SLC25A24, SLC25A40, SLC25A5, SLC27A4, SLC30A1, SLC38A7, SLC39A6, SLC4A1AP, SLC66A3, SLC7A2, SLC7A6OS, SLC9A1, SLFN5, SLIRP, SMAD2, SMARCA5, SMARCB1, SMARCC1, SMC1A, SMC5, SMG1, SMG8, SMN1, SMNDC1, SMPD2, SMPD4, SMYD3, SNAPIN, SND1, SNRNP200, SNRNP70, SNRPD3, SNRPF, SNTB2, SNU13, SNX1, SNX19, SNX2, SNX27, SNX5, SNX6, SOAT1, SOD1, SON, SORD, SP1, SP100, SP4, SPAG1, SPAG7, SPATS2, SPATS2L, SPC24, SPC25, SPCS2, SPDL1, SPEN, SPG21, SPINT2, SPOP, SPOUT1, SPTBN2, SPTLC1, SPTLC2, SPTY2D1, SQSTM1, SRBD1, SRGAP1, SRGAP2, SRI, SRP68, SRP72, SRP9, SRPRA, SRR, SRRM2, SRRT, SRSF1, SRSF3, SRSF5, SRSF6, SRSF9, SRXN1, SS18, SS18L1, SSBP2, SSBP3, SSBP4, STAMBP, STAP2, STARD10, STARD7, STAT1, STAT2, STAT3, STAT5B, STAU1, STBD1, STIM2, STIP1, STK10, STK11, STK11IP, STK25, STK26, STK38, STK39, STRAP, STRBP, STRIP1, STRN, STRN4, STT3B, STUB1, STX16, STX17, STX2, STX5, STXBP3, STXBP4, STYX, SUCLA2, SUGP2, SUGT1, SUPT5H, SURF2, SURF6, SUZ12, SVIL, SWAP70, SYBU, SYDE2, SYMPK, SYNCRIP, SYNE2, TACC1, TACC3, TACO1, TADA3, TAF12, TAF1B, TAF6, TAF7, TAGLN2, TALDO1, TANC1, TANC2, TANK, TAOK1, TAOK3, TARBP2, TARDBP, TASOR2, TATDN1, TBC1D10A, TBC1D12, TBC1D13, TBC1D15, TBC1D2, TBC1D24, TBC1D2B, TBC1D30, TBC1D4, TBC1D5, TBC1D9B, TBCC, TBCE, TBCEL, TBCK, TBL2, TBL3, TBPL1, TBX2, TC2N, TCEA1, TCEAL3, TCEAL4, TCERG1, TCF25, TCP1, TCP11L1, TDG, TDP1, TDP2, TDRD3, TDRKH, TELO2, TEP1, TES, TESMIN, TET2, TEX10, TEX264, TFAP2C, THAP10, THAP11, THAP12, THEM6, THNSL1, THOC3, THOC6, THOC7, THTPA, THUMPD1, THUMPD3, TIGAR, TIMELESS, TIPRL, TJAP1, TJP2, TK1, TKFC, TLN1, TMA16, TMCO4, TMCO6, TMED8, TMEM131, TMEM154, TMEM192, TMEM209, TMEM214, TMEM79, TMF1, TMLHE, TMOD3, TMPO, TMPRSS2, TMT1A, TMX1, TNFRSF12A, TNIP2, TNK1, TNK2, TNPO1, TNPO3, TNRC18, TNRC6A, TNRC6B, TNRC6C, TOLLIP, TOMM34, TOMM70, TONSL, TOP1, TOP2B, TOPORS, TP53BP1, TPD52L1, TPI1, TPMT, TPP2, TPR, TPRG1L, TPRN, TPX2, TRAF2, TRAF3IP2, TRAFD1, TRAP1, TRAPPC10, TRAPPC12, TRAPPC13, TRAPPC9, TRIAP1, TRIM24, TRIM25, TRIM32, TRIM33, TRIM37, TRIM47, TRIM65, TRIM8, TRIO, TRIP12, TRIP13, TRIR, TRMT10A, TRMT10C, TRMT11, TRMT112, TRMT1L, TRMT2A, TRMT2B, TRNAU1AP, TRNT1, TROAP, TRPM7, TRPT1, TRRAP, TRUB1, TSFM, TSLIG3A, TSLIG3B, TSLIG3C, TSN, TSNAX, TSPYL1, TSPYL4, TSPYL5, TSSC4, TST, TTC1, TTC31, TTC4, TTC5, TTF2, TTK, TTLL12, TTPAL, TUBA1C, TUBB6, TUBD1, TUFM, TUFT1, TUT7, TWF2, TXN, TXNIP, TYK2, TYW2, U2AF1, U2AF2, U2SURP, UACA, UBA1, UBA3, UBA52, UBA6, UBAP1, UBAP2, UBE2L3, UBE2M, UBE2N, UBE2O, UBE2R2, UBE2S, UBE2W, UBE2Z, UBE3A, UBE3C, UBE3D, UBE4A, UBE4B, UBFD1, UBL5, UBN1, UBQLN4, UBR1, UBR2, UBR3, UBR4, UBR5, UBR7, UBTF, UBXN4, UCHL3, UCKL1, UEVLD, UGDH, UHRF1, UHRF2, UIMC1, UNC13B, UNC45A, UNC5CL, UQCRC2, URGCP, URI1, USO1, USP10, USP14, USP15, USP16, USP19, USP28, USP3, USP30, USP35, USP37, USP4, USP48, USP5, USP7, USP9X, UTP18, UTP23, UTRN, VAPA, VAPB, VASP, VAV2, VBP1, VCP, VDAC1, VDAC2, VDAC3, VEZF1, VEZT, VGLL4, VMP1, VPS16, VPS18, VPS26B, VPS28, VPS35, VPS35L, VPS4A, VPS51, VPS72, VPS8, VPS9D1, VRK1, WAC, WAPL, WARS1, WBP2, WDR18, WDR37, WDR4, WDR43, WDR45B, WDR46, WDR47, WDR55, WDR59, WDTC1, WIPI2, WNK1, XAB2, XIAP, XPA, XPC, XPO1, XPO5, XPO6, XPO7, XPOT, XRCC5, XRN1, XRN2, XYLB, YBX2, YES1, YJU2, YTHDF2, YWHAG, YWHAQ, YWHAZ, YY1AP1, ZBTB1, ZBTB2, ZBTB43, ZC3H11A, ZC3H12A, ZC3H13, ZC3H14, ZC3H15, ZC3H4, ZC3H7B, ZC3H8, ZC3HAV1, ZC3HAV1L, ZC3HC1, ZCCHC8, ZDHHC13, ZDHHC18, ZFAND3, ZFP91, ZFPL1, ZFR, ZFYVE16, ZFYVE21, ZGPAT, ZHX2, ZHX3, ZKSCAN1, ZMYM2, ZMYM3, ZMYND8, ZNF114, ZNF185, ZNF195, ZNF217, ZNF24, ZNF267, ZNF280C, ZNF292, ZNF318, ZNF326, ZNF331, ZNF384, ZNF397, ZNF398, ZNF446, ZNF451, ZNF48, ZNF511, ZNF512B, ZNF516, ZNF579, ZNF609, ZNF618, ZNF664, ZNF684, ZNF687, ZNF692, ZNF703, ZNF74, ZNF740, ZNF8, ZNF843, ZNFX1, ZNHIT2, ZNRD2, ZSCAN31, ZW10, ZWILCH, ZZEF1
Column: 41467_2023_39268_MOESM8_ESM.xlsx-NAIA5_Site_of_mod_on_proteins-Gene_names
Caption: We also performed in-cell cysteine profiling experiments by treating live HepG2 cells with NAIA-**5**  Supplementary Data 5

Paper: PMC10272157 (part 2 of 4)
